Paper: PMC8718978 (part 3 of 4)
Gene lists read by software from the paper's tables and supplementary files (Rummagene). Names were converted to human gene symbols, whatever the organism studied; row order is not kept.

Column: mmc3.xlsx-protein_identification-Gene_names
Caption: Table S2: Acetylomic data-H9, related toFigure 2
Genes (2442): AAAS AARS1 AASDHPPT AASS ABCC2 ABCC3 ABCD3 ABCE1 ABCF1 ABCF2 ABHD10 ABHD12 ABHD14B ACAA2 ACACA ACADM ACAP2 ACAT1 ACAT2 ACBD6 ACIN1 ACLY ACO1 ACO2 ACOT7 ACOT8 ACOT9 ACOX1 ACOX3 ACP1 ACP2 ACSL3 ACSL4 ACSS2 ACSS3 ACTBL2 ACTN1 ACTN4 ACTR10 ACTR3 ACTR3B ACTR6 ACTRT1 ADAMTS1 ADAR ADARB2 ADH5 ADI1 ADISSP ADK ADNP ADRM1 ADSL AFG3L2 AGK AGL AGO1 AGPAT4 AGPAT5 AGPS AGRN AGTPBP1 AHCTF1 AHCY AHSA1 AIF1L AIFM1 AIMP1 AK2 AK3 AK4 AK6 AKAP12 AKAP5 AKAP8 AKR1A1 AKR1B1 AKR1E2 AKT1 AKTIP ALDH18A1 ALDH1B1 ALDH2 ALDH3A2 ALDH4A1 ALDH6A1 ALDH7A1 ALDOA ALDOC ALG11 ALG9 ALKBH4 ALKBH5 ALMS1 ALYREF AMOT AMPD2 ANAPC10 ANAPC7 ANK2 ANK3 ANKFY1 ANKHD1 ANKRD11 ANKRD17 ANKRD18B ANKRD28 ANKRD30A ANLN ANO10 ANO6 ANP32A ANXA1 ANXA11 ANXA3 ANXA5 ANXA6 AP1B1 AP1G1 AP1G2 AP1S2 AP2A1 AP2A2 AP2B1 AP2M1 AP2S1 AP3D1 AP3S1 AP3S2 API5 APMAP APOE APP APRT AQR ARCN1 ARF4 ARF6 ARFGEF1 ARFIP1 ARHGAP1 ARHGAP29 ARHGAP35 ARHGAP8 ARHGDIA ARHGEF16 ARHGEF17 ARHGEF2 ARID1A ARID1B ARID2 ARID3B ARID4B ARIH1 ARL2 ARL6IP1 ARMCX1 ARPC1A ARPC1B ARPC2 ARPC3 ARPC4 ARRB2 ASCC1 ASCC3 ASL ASMTL ASNS ASPH ASPM ASS1 ATAD1 ATAD3A ATAD3B ATAD5 ATAT1 ATG3 ATG5 ATIC ATM ATOX1 ATP1A1 ATP1A3 ATP1B1 ATP1B3 ATP2A2 ATP5F1A ATP5F1B ATP5F1C ATP5IF1 ATP5MF ATP5MK ATP5PB ATP5PD ATP5PO ATP6V1A ATP6V1G1 ATXN10 ATXN2L ATXN7L1 AVL9 B3GLCT B4GALT1 BAG2 BAHCC1 BAIAP2L1 BANP BARD1 BATF2 BAX BAZ1B BAZ2A BCAP31 BCAT1 BCKDHA BCL9L BCLAF1 BDH2 BEND3 BICRAL BIRC6 BKGD BLM BLMH BLTP3B BLVRA BLVRB BMS1 BOLA2 BOP1 BPHL BPNT1 BPNT2 BPTF BRD1 BRIX1 BRMS1 BRMS1L BRPF1 BRPF3 BSDC1 BSG BTBD8 BUB1 BUB1B BUB3 BYSL BZW1 BZW2 C1GALT1C1 CA13 CAB39 CACYBP CAD CALB1 CALD1 CALR CAMK2D CAMKV CAMSAP1 CAMSAP3 CAND1 CANX CAP1 CAPG CAPN1 CAPNS1 CAPZA1 CAPZA2 CAPZB CARHSP1 CARM1 CARS1 CASK CASP3 CASP6 CASP8AP2 CAT CBL CBLL1 CBR1 CBR3 CBS CBX1 CBX2 CBX3 CBX5 CCAR1 CCAR2 CCDC112 CCDC6 CCNB1 CCS CCT2 CCT3 CCT4 CCT5 CCT6A CCT6B CCT7 CCT8 CD59 CDC123 CDC16 CDC20 CDC23 CDC27 CDC37 CDC37L1 CDC42 CDC73 CDCA7 CDCA7L CDIPT CDK1 CDK4 CDKAL1 CEBPZ CECR2 CENPE CENPF CENPV CEP135 CEP192 CEP43 CERS6 CERT1 CFAP20 CFAP221 CFAP54 CFAP91 CFDP1 CFL1 CHAF1A CHAMP1 CHCHD3 CHD1 CHD1L CHD2 CHD4 CHD7 CHD8 CHEK1 CHERP CHMP1B CHORDC1 CHTF18 CIAPIN1 CIP2A CISD1 CISD2 CIT CIZ1 CKAP4 CKAP5 CKB CKMT1A CKS1B CKS2 CLCN6 CLDN6 CLIC1 CLIC4 CLINT1 CLMN CLP1 CLPP CLPX CLTC CLUH CMAS CMBL CMC2 CMPK1 CMTR1 CNBP CNDP2 CNN2 CNN3 CNOT12 CNOT4 CNP COA7 COL4A1 COPA COPB1 COPB2 COPE COPG1 COPG2 COPS2 COPS3 COPS4 COPS5 COPS6 COPZ1 COQ3 CORO1A CORO1B CORO1C COTL1 COX4I1 COXFA4 CPNE1 CPNE3 CPOX CPSF1 CPSF3 CPSF4 CPSF6 CPT1A CPT2 CPVL CRABP1 CRABP2 CREBBP CRMP1 CRNKL1 CRTAP CS CSDE1 CSE1L CSNK1A1 CSNK2A2 CSNK2B CSRP1 CSRP2 CSTB CSTF1 CSTF2T CSTF3 CTCF CTDP1 CTDSPL2 CTH CTNNB1 CTNND1 CTPS1 CTPS2 CTSA CTSC CTSD CTSV CTTN CUL1 CUL2 CUL3 CUL4A CUL4B CWC22 CWC27 CWF19L1 CWF19L2 CXADR CXorf38 CYB5A CYB5B CYC1 CYFIP1 CYFIP2 CYLC2 CYP27A1 CYP2S1 CYRIB CZIB DAGLB DAP3 DARS1 DARS2 DBI DBR1 DBT DCAF1 DCAF13 DCD DCK DCPH1 DCPS DCTD DCTN1 DCTN4 DCUN1D5 DDAH2 DDB1 DDOST DDX1 DDX17 DDX18 DDX20 DDX21 DDX23 DDX24 DDX39A DDX39B DDX3X DDX42 DDX46 DDX47 DDX5 DDX52 DDX54 DDX56 DDX6 DECR2 DEK DHCR24 DHCR7 DHRS1 DHTKD1 DHX15 DHX30 DHX33 DHX36 DHX38 DHX57 DHX9 DIAPH2 DIAPH3 DICER1 DIP2A DIS3 DIS3L2 DKC1 DKK2 DLD DLGAP5 DLST DMAC1 DNA2 DNAH11 DNAJA1 DNAJA2 DNAJB11 DNAJB4 DNAJC11 DNAJC13 DNAJC7 DNAJC8 DNM1L DNM2 DNMT1 DNMT3A DNMT3B DNPEP DOCK11 DOCK6 DOCK7 DOCK9 DPF2 DPH7 DPP3 DPPA4 DPYSL2 DPYSL3 DRG1 DSG3 DSP DSTN DTD1 DUS3L DUT DYNC1H1 DYNC1LI1 DYNC2H1 DYNLL1 DYNLT1 EAF1 EBNA1BP2 ECH1 ECHDC1 ECHS1 ECI2 ECPAS ECT2 EDC3 EED EEF1A2 EEF1B2 EEF1D EEF1E1 EEF1G EEF2 EEF2K EFHD2 EFTUD2 EHHADH EHMT2 EIF2A EIF2AK4 EIF2B3 EIF2B5 EIF2S2 EIF3A EIF3B EIF3D EIF3E EIF3F EIF3G EIF3H EIF3I EIF3K EIF3L EIF3M EIF4A1 EIF4A2 EIF4A3 EIF4B EIF4E EIF4E2 EIF4EBP1 EIF4G1 EIF4G2 EIF4H EIF5 ELAC2 ELAVL1 ELOA ELOB ELOC ELP2 EMC1 EMG1 EML4 ENAH ENO1 ENPP1 ENY2 EP300 EP400 EPB41 EPB41L1 EPB41L2 EPB41L3 EPCAM EPHX1 EPPK1 EPRS1 ERBIN ERH ERP29 ERP44 ERVH48-1 ESD ESRP1 ESYT1 ETF1 ETFA ETHE1 EXO1 EXOC1 EXOC3 EXOC4 EXOSC1 EXOSC10 EXOSC7 EXOSC9 EYA3 EZR FABP1 FABP3 FABP5 FADS1 FADS2 FAF2 FAM107B FAM111B FAM222A FANCD2 FANCI FAR1 FAR2 FARSA FARSB FASN FASTKD2 FAU FBL FBXO11 FBXO2 FBXO22 FDFT1 FDPS FDXR FEN1 FERMT2 FGF13 FGF2 FGFRL1 FH FHL1 FHL2 FHL3 FIP1L1 FKBP10 FKBP14 FKBP15 FKBP2 FKBP3 FKBP4 FKBP8 FLAD1 FLII FLNA FLNB FLNC FLT1 FMNL1 FNBP1L FNBP4 FNDC1 FNDC3A FNTB FSCN1 FSIP2 FTH1 FTO FTSJ3 FUBP1 FUBP3 FUS FXR1 FXR2 G3BP1 G3BP2 G6PC1 G6PD GABPA GAK GALNT2 GALNT7 GANAB GAPDH GAPVD1 GAR1 GART GATAD2A GATB GATM GBA2 GBP6 GCC2 GCDH GCLC GCN1 GDAP1 GDI1 GDI2 GEMIN5 GEMIN8 GET3 GET4 GFM1 GFPT1 GFPT2 GFUS GGA2 GGCT GGH GINS1 GINS4 GIT1 GJA1 GLDC GLG1 GLI2 GLMN GLRX GLRX3 GLS GLT6D1 GLTP GLUD1 GMFB GMPPB GMPR2 GMPS GNAI3 GNL2 GNL3 GNPDA1 GNPNAT1 GNPTAB GNS GOLGA6L2 GOLPH3 GON4L GOSR1 GOT1 GOT2 GPATCH4 GPC4 GPD2 GPI GPS1 GPSM1 GPT2 GPX1 GPX4 GPX8 GRB2 GRHPR GRPEL1 GRPEL2 GRSF1 GRWD1 GSK3B GSR GSS GSTO1 GSTP1 GSTZ1 GTF2B GTF2E1 GTF2E2 GTF2F2 GTF2I GTF3C1 GTF3C3 GTPBP4 GULP1 GYS1 H1-10 H1-2 H1-5 H2AJ H2BC1 H2BC13 H2BC14 H2BC15 H2BC18 H2BC3 H2BC5 H2BC9 H3-3A H3-4 H4C1 H4C7 H6PD HACD3 HACL1 HADH HADHA HADHB HARS1 HAT1 HAUS3 HAUS6 HCCS HCFC1 HDAC1 HDAC2 HDAC3 HDDC3 HDGF HDHD5 HDLBP HEATR1 HEATR6 HEBP2 HECTD1 HELLS HERC4 HEXB HINT1 HINT2 HIRA HK1 HK2 HLA-A HLTF HMBS HMCES HMGA1 HMGB2 HMGB3 HMGCL HMGCS1 HNRNPA0 HNRNPA1 HNRNPA1L2 HNRNPA2B1 HNRNPA3 HNRNPAB HNRNPC HNRNPD HNRNPDL HNRNPF HNRNPH1 HNRNPH2 HNRNPH3 HNRNPK HNRNPL HNRNPLL HNRNPM HNRNPR HNRNPU HNRNPUL1 HNRNPUL2 HOMER1 HOOK1 HPF1 HPRT1 HS1BP3 HS2ST1 HSD11B2 HSD17B12 HSD17B4 HSF2 HSP90AA1 HSP90AB1 HSP90B1 HSPA14 HSPA4 HSPA5 HSPA8 HSPA9 HSPB1 HSPBP1 HSPD1 HSPE1 HSPG2 HSPH1 HTATSF1 HTR2C HUWE1 HYOU1 HYPK IARS1 IARS2 ICE1 ID1 IDE IDH1 IDH2 IDH3A IDH3B IDI1 IFT172 IGBP1 IGF2BP1 IGF2BP3 IGF2R IGFBP2 IGLON5 IGSF22 IK ILF2 ILK ILKAP IMMT IMPA1 IMPDH2 INA ING3 ING4 INHBA INPP4A INTS13 INTS3 INTS4 INTS9 IPO11 IPO4 IPO5 IPO7 IPO8 IQCF2 IQGAP1 IQGAP2 IQSEC2 IRF3 ISOC1 IST1 ISYNA1 ITGA6 ITGB1 IVD IWS1 IZUMO3 JADE1 JADE2 JADE3 JARID2 JMJD1C JPT1 KANK1 KANK3 KANSL1L KARS1 KAT5 KAT6A KAT6B KAT7 KBTBD8 KCTD14 KDM3B KDM5B KDM6A KEAP1 KHDRBS1 KHDRBS3 KHSRP KIAA0232 KIAA0753 KIAA0825 KIDINS220 KIF11 KIF1A KIF1B KIF20A KIF21A KIF2A KIF2C KIF4A KIF5B KIF7 KIFBP KIFC1 KIRREL1 KLF7 KLHDC4 KLHDC8A KLHL25 KLHL7 KMT2A KMT2B KMT2C KMT2D KNTC1 KPNA1 KPNA2 KPNA3 KPNA4 KPNA6 KPNB1 KY KYAT3 L1TD1 LACTB LACTB2 LAMA1 LAMB1 LAMB2 LAMC1 LAMTOR3 LAP3 LARP1 LARP4B LARS1 LARS2 LAS1L LASP1 LBR LCA5L LCMT1 LCP1 LDB1 LDHA LDHB LETM1 LGMN LIG1 LIG3 LIMA1 LIMK2 LIN28A LIN52 LIPA LMAN1 LMAN2 LMNB1 LMNB2 LMTK2 LONP1 LPCAT1 LRBA LRP1 LRPAP1 LRPPRC LRRC3B LRRC47 LRRC59 LSM12 LSM2 LSM6 LSS LTA4H LTN1 LTV1 LUC7L LUC7L2 LUZP1 LYAR LYPLA1 LYPLA2 MACF1 MACROH2A1 MAD2L1 MAGED1 MAGED2 MAGI1 MAK16 MALSU1 MAML1 MAN2A1 MANF MAP1B MAP4 MAP4K4 MAPK14 MAPK7 MARK2 MAT2A MAT2B MATR3 MAZ MBD4 MCCC2 MCF2L MCM2 MCM3 MCM4 MCM5 MCM6 MCM7 MCMBP MCRS1 MCTS1 MCU MDH1 MDH2 MDK MDN1 ME2 MEAF6 MECP2 MECR MED12 MED14 MED17 MED27 MED6 MED7 MEPCE MESD METAP1 METAP2 METTL16 METTL25B METTL3 METTL5 MFAP1 MFGE8 MGA MGST1 MGST3 MIA2 MIF MIOS MIPEP MKI67 MLH1 MMADHC MMP3 MMS19 MMS22L MOB4 MOGS MORC2 MORC3 MORF4L1 MOV10 MPRIP MRPL1 MRPL12 MRPL13 MRPL15 MRPL20 MRPL21 MRPL24 MRPL3 MRPL35 MRPL37 MRPL39 MRPL44 MRPL46 MRPL47 MRPL9 MRPS10 MRPS12 MRPS17 MRPS18A MRPS18B MRPS2 MRPS22 MRPS23 MRPS27 MRPS7 MRPS9 MRTO4 MSH2 MSH6 MSL1 MSMO1 MSN MTA1 MTA2 MTA3 MTAP MTCH2 MTHFD1 MTHFD2 MTMR12 MTOR MTR MTREX MTRR MTX1 MTX2 MUL1 MYBBP1A MYC MYDGF MYEF2 MYG1 MYH10 MYH9 MYL6 MYO1B MYO1D MYO6 MYSM1 N4BP2 NAA15 NAA25 NAA30 NAA50 NACC1 NAE1 NAGA NAMPT NANS NAP1L1 NAP1L4 NARS1 NARS2 NASP NAT10 NAT2 NAV1 NCAPD2 NCAPG NCAPH NCBP1 NCBP2 NCK2 NCLN NCOA2 NCOA5 NCOR1 NCSTN NDUFA12 NDUFA5 NDUFAF2 NDUFB6 NDUFC2 NDUFS7 NDUFS8 NDUFV1 NEK11 NEK9 NEMF NES NFE2L2 NFKB2 NFYB NIBAN1 NIBAN2 NID1 NIPSNAP3A NISCH NLN NLRP2 NME1 NMRAL1 NMT1 NMT2 NOB1 NOC2L NOL7 NOL9 NOLC1 NOM1 NONO NOP10 NOP2 NOP56 NOP58 NOSIP NOTCH2 NPAT NPC2 NPEPL1 NPLOC4 NPM1 NRDC NSDHL NSF NSFL1C NSMCE2 NSMCE4A NSUN2 NSUN5 NT5C NT5C2 NT5C3B NT5DC1 NTPCR NUBP2 NUCLEOLIN NUDC NUDT12 NUDT15 NUDT21 NUDT5 NUDT9 NUMA1 NUP153 NUP155 NUP160 NUP188 NUP205 NUP210 NUP214 NUP43 NUP54 NUP85 NUP88 NUP93 NUP98 NUTM1 NVL NXPH4 OAT OCIAD1 OCIAD2 OGDH OGDHL OGFOD1 OGT OLA1 OPA1 OR10V1 OR5H1 ORC3 ORC4 ORC5 OSBPL10 OSBPL9 OTUB1 OTUD4 OTUD6B OXA1L P3H1 P3H3 P4HA1 P4HB PA2G4 PABPC4 PACSIN2 PACSIN3 PAFAH1B1 PAFAH1B2 PAFAH1B3 PAICS PAK1 PAK1IP1 PAK2 PAK4 PAPOLA PAPSS1 PAPSS2 PARD3 PARK7 PARN PARP1 PATZ1 PAWR PBDC1 PBRM1 PCBP1 PCBP2 PCBP3 PCCB PCID2 PCM1 PCMT1 PCMTD2 PCNA PCNP PCYOX1 PCYOX1L PDCD10 PDCD11 PDCD5 PDCD6IP PDCL PDE12 PDHA1 PDHB PDHX PDIA3 PDIA4 PDIA5 PDIA6 PDK1 PDLIM1 PDLIM2 PDLIM5 PDLIM7 PDS5A PDS5B PEBP1 PELO PES1 PEX2 PEX5 PFAS PFDN5 PFKL PFKP PFN1 PFN2 PGAM1 PGAM5 PGD PGK1 PGLS PGM1 PGM2 PGM2L1 PGM3 PGRMC1 PGRMC2 PHAX PHB2 PHF19 PHF20 PHF21A PHF3 PHF5A PHF6 PHF8 PHGDH PHIP PHLDB1 PHLDB2 PHLDB3 PHPT1 PHYH PIAS4 PIBF1 PIGT PIK3C2A PIK3C2B PIN4 PINX1 PIP4K2C PIP4P2 PIPOX PITHD1 PITPNA PITPNB PITRM1 PJA2 PKM PKP2 PLAA PLAAT3 PLBD2 PLCB3 PLCG1 PLD3 PLIN3 PLK1 PLK4 PLOD3 PLPP3 PLRG1 PLS1 PLS3 PLXNB2 PMEL PMPCA PMPCB PMS1 PNKP PNN PNP PNPT1 PODXL POGLUT1 POGLUT2 POGLUT3 POGZ POLA1 POLB POLDIP2 POLDIP3 POLG2 POLR1A POLR1E POLR2A POLR2B POLR2G POLR3A POLR3C POLR3D POLR3E POLRMT POP1 PPA1 PPA2 PPAN PPAT PPIA PPIB PPID PPIF PPIG PPIH PPIL1 PPIL2 PPIL3 PPIL4 PPM1A PPM1B PPM1G PPP1CB PPP1R10 PPP1R14C PPP1R8 PPP2R1A PPP2R1B PPP2R5D PPP2R5E PPP4C PPP4R2 PPP5C PPP6C PPP6R3 PPRC1 PPT1 PPWD1 PRCC PRDM14 PRDX1 PRDX2 PRDX3 PRDX4 PRDX6 PREP PRICKLE3 PRIM1 PRKAR1A PRKAR2A PRKCSH PRKDC PRMT1 PRMT5 PROCR PRODH PRP4K PRPF19 PRPF31 PRPF40A PRPF40B PRPF6 PRPF8 PRPS1 PRPS2 PRPSAP2 PRR12 PRRC2A PRRC2C PSAT1 PSD4 PSIP1 PSMA1 PSMA2 PSMA3 PSMA4 PSMA5 PSMA6 PSMB1 PSMB2 PSMB3 PSMB4 PSMB5 PSMB7 PSMC1 PSMC2 PSMC3 PSMC4 PSMC5 PSMC6 PSMD1 PSMD10 PSMD11 PSMD12 PSMD13 PSMD14 PSMD2 PSMD3 PSMD4 PSMD5 PSMD6 PSMD7 PSMD8 PSME1 PSME2 PSME3 PSMG1 PSMG2 PSMG4 PSPC1 PSPH PTBP1 PTBP2 PTBP3 PTCD3 PTGES3 PTGR1 PTMA PTPA PTPMT1 PTPN11 PTPN13 PTPN23 PTTG1 PUDP PUF60 PUM1 PUM2 PUM3 PUS7 PWP1 PWP2 PXN PYCR2 PYGB PYGL QDPR QPRT QRSL1 QSER1 QSOX1 QTRT1 RAB10 RAB14 RAB18 RAB1A RAB21 RAB23 RAB39B RAB3A RAB3GAP2 RAB4A RAB5A RAB5C RAB7A RABGEF1 RACK1 RAD21 RAD23A RAD23B RAD50 RAE1 RAI1 RALGAPB RALGPS2 RALY RAN RANBP1 RANBP10 RANBP2 RANBP9 RANGAP1 RAPH1 RARS1 RARS2 RAVER1 RBBP4 RBBP7 RBIS RBM10 RBM12 RBM14 RBM15B RBM17 RBM19 RBM22 RBM26 RBM27 RBM3 RBM33 RBM39 RBM47 RBM6 RBM8A RBMXL1 RBPJ RBX1 RCC1 RCC2 RCN1 RDH11 RDX RECQL REEP5 RELA REPIN1 REXO2 RFC4 RFC5 RHEB RHOT2 RIBC2 RIDA RIF1 RIGI RIMKLB RIMOC1 RIOK1 RIOK2 RIOX1 RMDN1 RMND5B RMP64 RNF114 RNF213 RNF216 RNF40 RNGTT RNMT RNPEP RO60 ROCK2 RPA1 RPA2 RPA3 RPAP1 RPGR RPL10 RPL10A RPL11 RPL12 RPL13 RPL13A RPL14 RPL15 RPL17 RPL18 RPL18A RPL19 RPL21 RPL23A RPL24 RPL27 RPL27A RPL28 RPL3 RPL30 RPL31 RPL32 RPL34 RPL35 RPL35A RPL37 RPL37A RPL38 RPL3L RPL4 RPL5 RPL6 RPL7 RPL7A RPL8 RPL9 RPN1 RPS11 RPS12 RPS13 RPS14 RPS15 RPS15A RPS16 RPS17 RPS18 RPS19 RPS19BP1 RPS2 RPS20 RPS21 RPS23 RPS24 RPS25 RPS27 RPS27L RPS29 RPS3 RPS3A RPS5 RPS6 RPS7 RPS8 RPS9 RPSA RPUSD2 RRAS2 RREB1 RRM1 RRM2 RRP1 RRP12 RRP15 RRP1B RSF1 RSL1D1 RSU1 RTCB RTF2 RTN3 RTN4 RTRAF RUSF1 RUVBL1 RUVBL2 S100A10 S100A11 S100A4 SACK1D SACM1L SAE1 SALL2 SALL4 SAMHD1 SAMM50 SAP18 SARNP SARS2 SART3 SAXO5 SBDS SBNO1 SCAF11 SCAF4 SCAF8 SCFD1 SCG3 SCP2 SCRN1 SCYL1 SCYL2 SDAD1 SDHA SDHB SDHC SEC23A SEC23B SEC23IP SEC24A SEC24B SEC24C SEC31A SEC62 SEC63 SEH1L SELENOH SENP3 SEPHS1 SERBP1 SERPINB6 SERPINB9 SERPINH1 SET SETD1A SETD2 SETD3 SETDB1 SETX SF3A1 SF3A2 SF3A3 SF3B1 SF3B2 SF3B3 SF3B5 SF3B6 SFPQ SFRP1 SFXN1 SGO2 SGPL1 SGTA SH3BGRL3 SH3BP1 SH3PXD2B SHMT1 SHMT2 SIK2 SIN3A SIPA1 SIPA1L1 SIRAL1 SIRPA SIRT1 SKA1 SKI SKIC3 SKP1 SLC25A1 SLC25A11 SLC25A17 SLC25A21 SLC25A24 SLC25A29 SLC25A3 SLC25A4 SLC25A5 SLC25A6 SLC26A6 SLC29A1 SLC2A1 SLC3A2 SLC4A1AP SLC4A7 SLC6A6 SLMAP SMAD4 SMARCA1 SMARCA2 SMARCA4 SMARCA5 SMARCAD1 SMARCAL1 SMARCC1 SMARCE1 SMC1A SMC2 SMC3 SMC4 SMCHD1 SMG1 SMG7 SMG8 SMN1 SMU1 SND1 SNF8 SNRNP200 SNRNP35 SNRNP40 SNRNP70 SNRPA SNRPA1 SNRPC SNRPD1 SNRPD2 SNRPE SNRPF SNRPG SNU13 SNUPN SNX1 SNX2 SNX24 SNX27 SNX5 SNX6 SNX9 SOD2 SON SORBS1 SORBS3 SORD SOS2 SOX11 SOX4 SPAG5 SPAG7 SPANXN2 SPATA2 SPATS2L SPC25 SPCS1 SPCS2 SPIN1 SPIN3 SPINT1 SPRYD4 SPTAN1 SPTBN1 SPTLC1 SPTY2D1 SQLE SQSTM1 SRARP SRBD1 SRFBP1 SRM SRP14 SRP54 SRP68 SRP72 SRP9 SRPK2 SRRM1 SRRT SRSF1 SRSF3 SRSF6 SRSF7 SRSF9 SSB SSR2 SSR4 SSRP1 STAG2 STAT1 STAT3 STC2 STIP1 STK10 STK26 STK33 STMN1 STRAP STRN STRN3 STT3A STUB1 STXBP2 STXBP5 SUGP2 SUGT1 SUMO1 SUPT16H SUPT5H SUPV3L1 SURF4 SUZ12 SV2A SWAP70 SYAP1 SYMPK SYNCRIP SYNE2 SYNRG SYT5 TADA3 TAF1 TAF15 TAGLN TALDO1 TARBP2 TARS1 TASOR2 TATDN1 TBC1D24 TBC1D9B TBCB TBCD TBCE TBK1 TBL3 TBP TCEA1 TCERG1 TCHH TCN2 TCP1 TECR TERF1 TES TEX10 TF TFAP2C TFB1M TFG TFRC THAP5 THEM4 THOC1 THOC3 THOC6 THOC7 THOP1 THRAP3 THUMPD1 THUMPD3 THY1 THYN1 TIA1 TIAL1 TIMELESS TIMM21 TIMM44 TIMM50 TIPRL TJP2 TK1 TKT TLN1 TM9SF2 TM9SF3 TMCC1 TMCO5A TMED10 TMED2 TMEM106B TMEM11 TMEM214 TMEM256 TMEM33 TMEM41B TMEM70 TMEM97 TMOD3 TMPO TMT1A TMTC3 TMX1 TNFSF18 TNIK TNPO1 TNPO2 TNPO3 TOM1L1 TOMM20 TOMM40 TOMM70 TOP1 TOP2A TOP2B TOP3B TOPBP1 TOR1A TOR1AIP2 TOR1B TPI1 TPM3 TPM4 TPMT TPP2 TPPP TPR TPT1 TPX2 TRA2A TRAF3IP2 TRAFD1 TRAP1 TRAPPC13 TRIM24 TRIM25 TRIM28 TRIM33 TRIM34 TRIM38 TRIM44 TRIM6 TRIM71 TRIP12 TRIR TRMT10C TRMT1L TRNT1 TRRAP TSFM TSLIG3A TSLIG3B TSN TSPAN6 TSTD1 TTC19 TTC21B TTC27 TTC4 TTK TTLL12 TTR TUBA1B TUBA1C TUBA4A TUBAL3 TUBB TUBB2A TUBB2B TUBB3 TUBB6 TUBB8 TUFM TXN TXNDC12 TXNDC17 TXNDC5 TXNL1 TXNRD1 TYW1 TYW5 U2AF2 U2SURP UACA UBA1 UBA2 UBA52 UBA6 UBE2C UBE2D3 UBE2G1 UBE2H UBE2I UBE2K UBE2L3 UBE2M UBE2V1 UBE2V2 UBE3C UBE4A UBE4B UBFD1 UBL5 UBL7 UBLCP1 UBN2 UBR2 UBR4 UBR5 UBR7 UBTF UBTFL1 UBXN2A UBXN7 UCHL1 UCHL5 UFC1 UGDH UGGT1 UGGT2 UGP2 UGT1A3 UHRF2 UMPS UNC45A UNG UPF1 UPRT UQCRB UQCRC1 UQCRC2 UQCRQ URB1 URB2 USO1 USP10 USP11 USP14 USP15 USP19 USP22 USP24 USP25 USP28 USP32 USP39 USP5 USP7 USP8 UTP15 UTP20 UTP25 UTP3 UTP4 UTRN UVRAG VAMP7 VAPB VARS1 VASP VAT1 VBP1 VCAN VCL VCP VCPIP1 VDAC1 VDAC2 VDAC3 VEZF1 VIM VIPAS39 VPS13A VPS29 VPS33A VPS33B VPS35 VPS39 VPS41 VPS45 VPS4A VPS4B VRK1 VRTN VSNL1 VTA1 WAPL WARS1 WASHC4 WASHC5 WASL WBP11 WBP2 WDFY1 WDHD1 WDR1 WDR26 WDR3 WDR33 WDR35 WDR36 WDR43 WDR44 WDR48 WDR5 WDR6 WDR75 WDR82 WDR87 WNK3 WNT16 WNT6 WWC2 XIAP XIRP2 XPC XPNPEP1 XPO1 XPO4 XPO5 XPO7 XPOT XRCC1 XRCC5 XRCC6 XRN2 XYLT2 YARS1 YARS2 YEATS4 YIF1A YIPF6 YJU2 YKT6 YME1L1 YTHDC1 YTHDF2 YWHAE YWHAG YWHAH YWHAQ YWHAZ ZBED8 ZBTB10 ZBTB2 ZC3H11A ZC3H14 ZC3H15 ZC3H18 ZC3H7A ZC3HAV1 ZDBF2 ZEB2 ZFAND5 ZFP36L1 ZFP36L2 ZFPL1 ZIC2 ZIC5 ZMAT2 ZMIZ1 ZMPSTE24 ZMYM1 ZMYM2 ZMYM3 ZMYM4 ZMYND8 ZNF121 ZNF143 ZNF146 ZNF180 ZNF181 ZNF207 ZNF22 ZNF24 ZNF280C ZNF282 ZNF292 ZNF326 ZNF397 ZNF451 ZNF460 ZNF462 ZNF473 ZNF48 ZNF483 ZNF512 ZNF532 ZNF574 ZNF581 ZNF589 ZNF598 ZNF622 ZNF629 ZNF638 ZNF644 ZNF649 ZNF66 ZNF668 ZNF691 ZNF770 ZNF787 ZNF823 ZNF90 ZNHIT1 ZRANB2 ZRANB3 ZSCAN10 ZSWIM8 ZW10 ZWILCH ZYX

Column: mmc3.xlsx-acetylation_site_identification-Gene_names
Caption: Table S2: Acetylomic data-H9, related toFigure 2
Genes (2095): AAAS AARS1 AASDHPPT AASS ABCD3 ABCE1 ABCF1 ABCF2 ABHD10 ACAA2 ACACA ACADM ACAP2 ACAT1 ACAT2 ACBD6 ACIN1 ACLY ACO1 ACO2 ACOT7 ACOT8 ACOT9 ACOX1 ACOX3 ACP2 ACSL3 ACSL4 ACSS2 ACSS3 ACTBL2 ACTN1 ACTN4 ACTR10 ACTR3 ACTR3B ACTR6 ADAMTS1 ADAR ADH5 ADI1 ADISSP ADK ADNP ADRM1 ADSL AFG3L2 AGK AGL AGPAT5 AGRN AGTPBP1 AHCTF1 AHCY AHCYL1 AHSA1 AIF1L AIFM1 AK2 AK3 AK4 AK6 AKAP12 AKAP8 AKR1A1 AKR1B1 AKR1E2 ALDH18A1 ALDH1B1 ALDH2 ALDH3A2 ALDH4A1 ALDH6A1 ALDH7A1 ALDOA ALDOC ALKBH4 ALKBH5 ALMS1 AMPD2 ANAPC10 ANK3 ANKFY1 ANKHD1 ANKRD11 ANKRD17 ANKRD18B ANKRD30A ANLN ANO10 ANO6 ANP32A ANXA1 ANXA11 ANXA3 ANXA5 ANXA6 AP1B1 AP1G1 AP1M2 AP1S2 AP2A1 AP2A2 AP2B1 AP2M1 AP2S1 AP3B1 AP3D1 AP3S1 AP3S2 API5 APMAP APOE APP APRT AQR ARF6 ARFGEF1 ARHGAP1 ARHGAP35 ARHGDIA ARHGEF2 ARID1A ARID1B ARID3B ARID4B ARIH1 ARL6IP1 ARMCX1 ARPC1A ARPC1B ARPC2 ARPC3 ARPC4 ARRB2 ASCC1 ASCC3 ASMTL ASNS ASPH ASPM ASS1 ATAD1 ATAD3A ATAD5 ATAT1 ATG3 ATG5 ATIC ATM ATOX1 ATP1A1 ATP1A3 ATP1B1 ATP1B3 ATP2A2 ATP5F1A ATP5F1C ATP5MF ATP5MK ATP5PB ATP5PD ATP5PO ATP6V1A ATXN10 ATXN2L ATXN7L1 BAG2 BAHCC1 BAIAP2L1 BANP BARD1 BATF2 BAZ1B BAZ2A BCAP31 BCAT1 BCKDHA BCL9L BCLAF1 BDH2 BEND3 BICRAL BIRC6 BKGD BLM BLMH BLTP3B BLVRA BLVRB BMS1 BOD1L1 BOLA2 BPHL BPNT1 BPTF BRD1 BRIX1 BRMS1 BRMS1L BRPF1 BRPF3 BSDC1 BSG BTBD8 BUB1 BUB1B BUB3 BZW1 BZW2 CA13 CAB39 CACYBP CAD CALB1 CALD1 CALR CAMK2D CAMSAP1 CAND1 CANX CAP1 CAPG CAPN1 CAPNS1 CAPZA1 CAPZA2 CAPZB CARHSP1 CARM1 CARS1 CASK CASP3 CASP8AP2 CAT CBL CBLL1 CBR1 CBR3 CBS CBX1 CBX2 CBX3 CBX5 CCAR1 CCDC112 CCDC6 CCNB1 CCS CCT2 CCT3 CCT4 CCT5 CCT6A CCT6B CCT7 CCT8 CD59 CDC123 CDC16 CDC20 CDC23 CDC27 CDC37 CDC37L1 CDC42 CDC73 CDCA7 CDCA7L CDK1 CDK4 CDKAL1 CEBPZ CECR2 CELF1 CENPE CENPF CENPV CEP135 CEP192 CEP43 CERS6 CERT1 CFAP54 CFAP91 CFDP1 CFL1 CHAF1A CHAMP1 CHCHD3 CHD1L CHD2 CHD4 CHD7 CHD8 CHEK1 CHMP1B CHORDC1 CIP2A CISD1 CISD2 CIT CIZ1 CKAP4 CKAP5 CKB CKMT1A CKS1B CKS2 CLDN6 CLIC1 CLIC4 CLINT1 CLMN CLPP CLTC CMAS CMBL CMC2 CMTR1 CNBP CNDP2 CNN2 CNN3 CNOT12 CNOT4 CNP COA7 COPA COPB1 COPB2 COPE COPG1 COPG2 COPS2 COPS3 COPS4 COPS5 COPS6 COPZ1 COQ3 CORO1B CORO1C COTL1 COX4I1 COXFA4 CPNE1 CPNE3 CPOX CPSF1 CPSF3 CPSF4 CPSF6 CPT2 CPVL CRABP1 CRABP2 CREBBP CRMP1 CRNKL1 CRTAP CS CSDE1 CSE1L CSNK1A1 CSNK2A2 CSNK2B CSRP1 CSRP2 CSTB CSTF1 CSTF2T CSTF3 CTBP2 CTCF CTDSPL2 CTH CTNNA1 CTNNB1 CTNND1 CTPS1 CTPS2 CTSC CTSD CTSV CTTN CUL1 CUL2 CUL3 CUL4A CUL4B CWC22 CWC27 CWF19L1 CWF19L2 CXorf38 CYB5A CYB5B CYC1 CYFIP1 CYP2S1 CYRIB CZIB DAGLB DAP3 DARS1 DBI DBR1 DBT DCAF1 DCAF13 DCD DCK DCPH1 DCPS DCTD DCTN1 DCTN4 DCUN1D5 DDAH2 DDB1 DDOST DDX1 DDX17 DDX18 DDX20 DDX21 DDX23 DDX24 DDX39A DDX39B DDX3X DDX42 DDX46 DDX47 DDX5 DDX52 DDX54 DDX56 DDX6 DECR2 DEK DHCR24 DHCR7 DHTKD1 DHX15 DHX30 DHX33 DHX36 DHX38 DHX9 DIAPH2 DIAPH3 DIP2A DIS3 DIS3L2 DKC1 DKK2 DLD DLGAP5 DMAC1 DNA2 DNAJA1 DNAJA2 DNAJB11 DNAJC11 DNAJC7 DNAJC8 DNM2 DNMT1 DNMT3A DNMT3B DOCK11 DOCK6 DOCK7 DPF2 DPH7 DPP3 DPPA4 DPYSL2 DPYSL3 DRG1 DSG3 DSP DSTN DTD1 DUT DYNC1H1 DYNC1LI1 DYNC2H1 DYNLL1 EAF1 EBNA1BP2 ECH1 ECHDC1 ECHS1 ECI2 ECPAS ECT2 EDC3 EED EEF1A1 EEF1B2 EEF1D EEF1E1 EEF1G EEF2 EEF2K EFHD2 EFTUD2 EHD4 EHHADH EHMT2 EIF1AX EIF2A EIF2AK4 EIF2B3 EIF2B5 EIF2S2 EIF3A EIF3B EIF3D EIF3E EIF3G EIF3H EIF3I EIF3K EIF3L EIF3M EIF4A1 EIF4A2 EIF4A3 EIF4B EIF4E EIF4E2 EIF4EBP1 EIF4G1 EIF4G2 EIF4H EIF5 ELAC2 ELAVL1 ELOA ELOB ELOC EMC1 EMG1 EML4 ENAH ENO1 ENPP1 ENY2 EP300 EP400 EPB41 EPB41L1 EPB41L2 EPB41L3 EPCAM EPHX1 EPPK1 EPRS1 ERH ERP29 ERP44 ERVH48-1 ESD ESRP1 ESYT1 ETF1 ETFA ETHE1 EXO1 EXOC1 EXOC3 EXOSC10 EXOSC7 EXOSC9 EYA3 EZR FABP3 FABP5 FADS2 FAM107B FAR1 FARSA FARSB FASN FAU FBL FBXO11 FBXO22 FDFT1 FDPS FDXR FEN1 FERMT2 FGF13 FGF2 FGFRL1 FH FHL1 FHL2 FHL3 FIP1L1 FKBP14 FKBP15 FKBP2 FKBP3 FKBP4 FKBP8 FLII FLNA FLNB FLNC FLT1 FMNL1 FNDC1 FNDC3A FNTB FOXO1 FSCN1 FSIP2 FTH1 FTO FTSJ3 FUBP1 FUBP3 FUS FXR1 FXR2 G3BP1 G3BP2 G6PD GABPA GAK GALNT2 GALNT7 GANAB GAPDH GAPVD1 GAR1 GART GATAD2A GATB GATM GCC2 GCDH GCLC GCN1 GDAP1 GDI2 GEMIN5 GET3 GET4 GFM1 GFPT2 GFUS GGA2 GGCT GGH GINS1 GINS4 GIT1 GJA1 GLDC GLG1 GLI2 GLMN GLRX GLRX3 GLS GLUD1 GMFB GMPPB GMPR2 GMPS GNL3 GNPNAT1 GNS GOLPH3 GON4L GOSR1 GOT1 GOT2 GPATCH4 GPC4 GPI GPS1 GPT2 GPX1 GPX4 GRHPR GRPEL1 GRPEL2 GRSF1 GRWD1 GSR GSS GSTO1 GSTP1 GTF2B GTF2E2 GTF2F2 GTF2I GTPBP4 GULP1 GYS1 H1-10 H1-2 H1-4 H1-5 H2AJ H2BC1 H2BC13 H2BC14 H2BC15 H2BC18 H2BC3 H2BC5 H2BC9 H3-3A H3-4 H4C1 H4C7 H6PD HACD3 HACL1 HADH HADHA HADHB HARS1 HAT1 HCCS HCFC1 HDAC1 HDAC2 HDDC3 HDHD5 HEATR6 HEBP2 HELLS HERC4 HINT1 HIRA HK1 HLA-A HMBS HMCES HMGA1 HMGB1 HMGB2 HMGB3 HMGCL HMGCS1 HNRNPA0 HNRNPA1 HNRNPA2B1 HNRNPA3 HNRNPAB HNRNPC HNRNPD HNRNPDL HNRNPF HNRNPH1 HNRNPH2 HNRNPK HNRNPL HNRNPLL HNRNPM HNRNPR HNRNPU HNRNPUL1 HNRNPUL2 HOOK1 HPF1 HPRT1 HS1BP3 HSD11B2 HSD17B12 HSD17B4 HSP90AA1 HSP90AB1 HSP90B1 HSPA14 HSPA4 HSPA5 HSPA8 HSPA9 HSPB1 HSPBP1 HSPD1 HSPE1 HSPG2 HSPH1 HTATSF1 HUWE1 HYOU1 HYPK IARS1 IARS2 ICE1 ID1 IDH1 IDH2 IDH3A IDH3B IDI1 IGF2BP1 IGF2BP3 IGF2R IGFBP2 ILF2 ILF3 ILK ILKAP IMPA1 IMPDH2 INA ING3 ING4 INHBA INTS3 INTS4 INTS9 IPO11 IPO5 IPO7 IQGAP1 IQGAP2 IRF3 ISOC1 IST1 ISYNA1 ITGA6 ITGB1 IVD IWS1 JADE1 JADE2 JADE3 JARID2 JMJD1C JPT1 KANK1 KANK3 KANSL1L KARS1 KAT5 KAT6A KAT6B KAT7 KBTBD8 KCTD14 KDM3B KDM5B KDM6A KEAP1 KHDRBS1 KHDRBS3 KHSRP KIAA0232 KIAA0825 KIDINS220 KIF11 KIF1A KIF1B KIF2A KIF2C KIF4A KIF5B KIFBP KIFC1 KLHL7 KMT2A KMT2B KMT2C KMT2D KNTC1 KPNA1 KPNA2 KPNA6 KPNB1 KYAT3 L1TD1 LACTB LACTB2 LAMA1 LAMB1 LAMB2 LAMC1 LAP3 LARP1 LARP4B LARS1 LARS2 LASP1 LBR LCP1 LDB1 LDHA LDHB LETM1 LGMN LIG1 LIG3 LIN28A LIN52 LIPA LMAN1 LMNB1 LMNB2 LONP1 LRBA LRPAP1 LRPPRC LRRC3B LRRC47 LSM12 LSM2 LSM6 LSS LTA4H LTV1 LUC7L LUZP1 LYAR LYPLA1 LYPLA2 MACF1 MACROH2A1 MAD2L1 MAGED1 MAGED2 MAGI1 MAK16 MAML1 MAN2A1 MANF MAP1B MAP4 MAP4K4 MAPK14 MAPK7 MAPK8 MAPRE1 MARK2 MAT2A MAT2B MATR3 MAZ MBD4 MCCC2 MCF2L MCM2 MCM3 MCM4 MCM5 MCM6 MCM7 MCMBP MCRS1 MCTS1 MCU MDH1 MDH2 MDK MDN1 ME2 MEAF6 MECP2 MECR MED12 MED17 MED27 MED6 MEPCE METAP1 METAP2 METTL16 METTL25B METTL3 METTL5 MFAP1 MFGE8 MGA MGST3 MIOS MIPEP MKI67 MMADHC MMP3 MMS19 MMS22L MOB4 MORC2 MORC3 MORF4L1 MOV10 MRPL1 MRPL12 MRPL13 MRPL15 MRPL20 MRPL3 MRPL35 MRPL37 MRPL39 MRPL44 MRPL46 MRPL47 MRPL9 MRPS12 MRPS17 MRPS18A MRPS18B MRPS2 MRPS22 MRPS23 MRPS27 MRPS7 MRPS9 MRTO4 MSH2 MSH6 MSL1 MSMO1 MSN MTA1 MTA2 MTAP MTCH2 MTHFD1 MTHFD2 MTMR12 MTOR MTR MTREX MTRR MTX1 MTX2 MUL1 MYBBP1A MYC MYDGF MYEF2 MYH10 MYH9 MYL6 MYO1B MYO6 MYSM1 N4BP2 NAA15 NAA30 NAA50 NACA NACC1 NAE1 NAMPT NANS NAP1L1 NAP1L4 NARS1 NARS2 NASP NAT10 NAT2 NCAPH NCBP1 NCK2 NCOA2 NCSTN NDUFA12 NDUFA5 NDUFAF2 NDUFB6 NDUFC2 NDUFV1 NEK9 NES NFE2L2 NFKB2 NFYB NIBAN1 NIBAN2 NIPSNAP3A NLN NLRP2 NME1 NME2 NMRAL1 NMT1 NMT2 NOB1 NOC2L NOL7 NOL9 NOLC1 NOM1 NONO NOP10 NOP2 NOP56 NOP58 NOSIP NPAT NPC2 NPEPPS NPLOC4 NPM1 NRDC NSDHL NSF NSFL1C NSMCE2 NSUN2 NSUN5 NT5C NT5C2 NT5C3B NT5DC1 NTPCR NUCLEOLIN NUDC NUDT12 NUDT15 NUDT21 NUDT5 NUDT9 NUMA1 NUP153 NUP155 NUP160 NUP188 NUP205 NUP214 NUP85 NUP88 NUP98 NUTM1 NVL NXPH4 OAT OCIAD1 OCIAD2 OGDH OGDHL OGFOD1 OGT OLA1 OPA1 OR10V1 OR5H1 ORC3 ORC4 OTUB1 OTUD4 OXA1L P3H1 P4HA1 P4HB PA2G4 PABPC1 PABPC4 PACSIN2 PAFAH1B1 PAICS PAK1 PAK1IP1 PAK4 PAPOLA PAPSS2 PARK7 PARN PARP1 PATZ1 PAWR PBDC1 PBRM1 PCBP2 PCCB PCID2 PCK2 PCM1 PCMT1 PCMTD2 PCNA PCNP PCYOX1 PDCD10 PDCD11 PDCD5 PDCD6IP PDCL PDE12 PDHA1 PDHX PDIA3 PDIA4 PDIA6 PDK1 PDLIM1 PDLIM2 PDLIM5 PDS5A PDS5B PEBP1 PELO PES1 PEX2 PEX5 PFAS PFDN5 PFKL PFKP PFN1 PFN2 PGAM1 PGAM5 PGD PGK1 PGLS PGM1 PGM2 PGM2L1 PGM3 PGRMC1 PGRMC2 PHAX PHB2 PHF19 PHF20 PHF21A PHF3 PHF5A PHF6 PHF8 PHGDH PHIP PHLDB1 PHLDB2 PHPT1 PHYH PIBF1 PIK3C2A PIK3C2B PIN4 PINX1 PIP4K2C PIPOX PITPNA PITPNB PITRM1 PJA2 PKM PLAA PLAAT3 PLBD2 PLCB3 PLCG1 PLD3 PLK1 PLPP3 PLRG1 PLS1 PLS3 PLXNB2 PMPCA PMPCB PMS1 PNKP PNN PNP PNPT1 PODXL POGLUT1 POGLUT2 POGZ POLA1 POLDIP2 POLDIP3 POLG2 POLR1A POLR1E POLR2B POLR3A POLR3D POLR3E POP1 PPA1 PPA2 PPAN PPAT PPIA PPIB PPID PPIF PPIG PPIH PPIL1 PPIL2 PPIL3 PPIL4 PPM1A PPM1B PPM1G PPP1CA PPP1CB PPP1R10 PPP1R14C PPP1R8 PPP2CA PPP2R1A PPP2R1B PPP2R2A PPP2R5D PPP4C PPP4R2 PPP5C PPP6C PPP6R3 PPRC1 PPT1 PPWD1 PRCC PRDM14 PRDX1 PRDX2 PRDX3 PRDX6 PREP PRIM1 PRKAR1A PRKAR2A PRKCSH PRKDC PRMT1 PRMT5 PRODH PRP4K PRPF19 PRPF31 PRPF40A PRPF40B PRPF6 PRPF8 PRPS1 PRR12 PRRC2A PRRC2C PSAT1 PSD4 PSIP1 PSMA1 PSMA2 PSMA3 PSMA4 PSMA5 PSMA6 PSMB1 PSMB2 PSMB4 PSMB5 PSMB7 PSMC1 PSMC2 PSMC3 PSMC4 PSMC5 PSMC6 PSMD1 PSMD11 PSMD12 PSMD13 PSMD14 PSMD2 PSMD3 PSMD4 PSMD6 PSMD7 PSMD8 PSME1 PSME2 PSME3 PSMG1 PSMG2 PSPC1 PTBP1 PTBP2 PTCD3 PTGES3 PTGR1 PTMA PTPA PTPN11 PTPN13 PTPN23 PTTG1 PUF60 PUM3 PUS7 PWP1 PWP2 PXN PYCR2 PYGL QDPR QPRT QRSL1 QSER1 QTRT1 RAB10 RAB18 RAB21 RAB23 RAB5A RAB5C RABGEF1 RAC1 RACK1 RAD21 RAD23A RAD23B RAD50 RAE1 RAI1 RALY RAN RANBP1 RANBP10 RANBP2 RANBP9 RANGAP1 RAPH1 RARS1 RARS2 RAVER1 RBBP4 RBBP7 RBIS RBM12 RBM14 RBM15B RBM17 RBM19 RBM22 RBM26 RBM27 RBM33 RBM39 RBM6 RBMX RBMXL1 RBPJ RBX1 RCC2 RCN1 RDH11 RECQL REEP5 RELA REXO2 RFC4 RFC5 RHEB RHOT2 RIBC2 RIDA RIF1 RIMKLB RIOK1 RMDN1 RMND5B RMP64 RNF114 RNF213 RNF216 RNF40 RNGTT RNMT RNPEP RO60 ROCK2 RPA1 RPA2 RPAP1 RPL10 RPL10A RPL11 RPL12 RPL13 RPL13A RPL14 RPL15 RPL17 RPL18 RPL18A RPL19 RPL21 RPL22 RPL23A RPL24 RPL26 RPL27 RPL27A RPL28 RPL3 RPL30 RPL31 RPL32 RPL34 RPL35 RPL35A RPL37 RPL37A RPL38 RPL3L RPL4 RPL5 RPL6 RPL7 RPL7A RPL8 RPL9 RPLP0 RPN1 RPRD1B RPS11 RPS12 RPS13 RPS14 RPS15 RPS15A RPS16 RPS17 RPS18 RPS19 RPS19BP1 RPS2 RPS20 RPS21 RPS23 RPS24 RPS25 RPS27 RPS27A RPS27L RPS29 RPS3 RPS3A RPS4X RPS5 RPS6 RPS7 RPS8 RPS9 RPSA RRAS2 RRM1 RRM2 RRP1 RRP12 RRP15 RRP1B RSF1 RSL1D1 RSU1 RTCB RTF2 RTN3 RTN4 RTRAF RUSF1 RUVBL1 RUVBL2 S100A10 S100A4 SACM1L SAE1 SALL2 SALL4 SAMHD1 SAMM50 SAP18 SAR1A SARNP SARS2 SART3 SBDS SBNO1 SCAF11 SCAF4 SCAF8 SCP2 SCRN1 SCYL1 SCYL2 SDHA SDHB SEC23A SEC23B SEC24C SEC31A SEC62 SEC63 SEH1L SELENOH SENP3 SEPHS1 SERBP1 SERPINB9 SERPINH1 SET SETD1A SETD2 SETD3 SETDB1 SF3A1 SF3A2 SF3A3 SF3B1 SF3B2 SF3B3 SF3B5 SF3B6 SFPQ SFRP1 SFXN1 SGO2 SGPL1 SGTA SH3BGRL3 SH3BP1 SH3PXD2B SHMT1 SHMT2 SIK2 SIN3A SIRAL1 SIRPA SIRT1 SKIC3 SKP1 SLC25A1 SLC25A11 SLC25A21 SLC25A24 SLC25A29 SLC25A3 SLC25A4 SLC25A5 SLC25A6 SLC26A6 SLC29A1 SLC2A3 SLC3A2 SLC4A1AP SLC4A7 SLC6A6 SLMAP SMAD4 SMARCA1 SMARCA5 SMARCC1 SMARCE1 SMC1A SMC2 SMC3 SMC4 SMCHD1 SMG1 SMN1 SMU1 SND1 SNF8 SNRNP200 SNRNP35 SNRNP40 SNRNP70 SNRPA SNRPA1 SNRPC SNRPD1 SNRPD2 SNRPF SNRPG SNU13 SNUPN SNX1 SNX2 SNX24 SNX27 SNX5 SNX6 SNX9 SOD2 SON SORBS1 SORBS3 SORD SOS2 SOX11 SOX4 SPAG5 SPAG7 SPANXN2 SPATA2 SPATS2L SPC25 SPCS1 SPCS2 SPIN1 SPIN3 SPINT1 SPRYD4 SPTAN1 SPTBN1 SPTLC1 SPTY2D1 SQSTM1 SRBD1 SRFBP1 SRM SRP14 SRP54 SRP68 SRP72 SRP9 SRPK1 SRPK2 SRRM1 SRRT SRSF1 SRSF3 SRSF6 SRSF7 SRSF9 SSB SSR2 SSR4 SSRP1 STAG2 STAT1 STAT3 STC2 STIP1 STK10 STK26 STK33 STMN1 STRAP STRN STRN3 STT3A STUB1 STXBP5 SUGP2 SUGT1 SUMO1 SUMO2 SUPT16H SUPT5H SUPV3L1 SURF4 SUZ12 SV2A SWAP70 SYAP1 SYMPK SYNCRIP SYNE2 SYNRG SYT5 TADA3 TAF1 TAF15 TAGLN TALDO1 TARBP2 TARS1 TASOR2 TATDN1 TBC1D24 TBC1D9B TBCB TBCE TBL3 TBP TCEA1 TCERG1 TCP1 TECR TES TEX10 TF TFAP2C TFB1M TFG TFRC THEM4 THOC1 THOC3 THOC6 THOC7 THOP1 THRAP3 THUMPD1 THUMPD3 THY1 THYN1 TIMM21 TIMM44 TIMM50 TIPRL TJP2 TK1 TKT TLN1 TM9SF2 TMCC1 TMCO5A TMED10 TMED2 TMEM106B TMEM214 TMEM256 TMEM70 TMEM97 TMOD3 TMPO TMT1A TNFSF18 TNIK TNPO1 TNPO2 TNPO3 TOM1L1 TOMM20 TOMM70 TOP1 TOP2A TOP2B TOP3B TPI1 TPM3 TPM4 TPMT TPP2 TPPP TPR TPT1 TPX2 TRAFD1 TRAP1 TRAPPC13 TRIM24 TRIM28 TRIM33 TRIM34 TRIM38 TRIM6 TRIM71 TRIP12 TRIR TRMT10C TRMT1L TRNT1 TSN TSPAN6 TSTD1 TTC19 TTC27 TTC4 TTK TTLL12 TTR TUBA4A TUBAL3 TUBB TUBB2A TUBB2B TUBB3 TUBB4B TUBB6 TUFM TWF2 TXLNG TXN TXNDC17 TXNDC5 TXNL1 TXNRD1 TYW1 TYW5 U2AF1 U2AF2 U2SURP UACA UAP1 UBA1 UBA2 UBA52 UBA6 UBE2C UBE2D3 UBE2G1 UBE2H UBE2I UBE2K UBE2L3 UBE2M UBE2N UBE2V1 UBE2V2 UBE3C UBE4B UBFD1 UBL5 UBN2 UBR2 UBR4 UBR5 UBR7 UBTF UBTFL1 UBXN2A UCHL1 UFC1 UGDH UGGT1 UGGT2 UGP2 UHRF2 UMPS UNC45A UNG UPF1 UPRT UQCRB UQCRC1 UQCRQ URB1 USO1 USP10 USP11 USP14 USP15 USP22 USP39 USP5 USP7 USP8 USP9X UTP15 UTP3 UTP4 UVRAG VAPB VARS1 VASP VAT1 VBP1 VCAN VCL VCP VDAC1 VDAC2 VDAC3 VEZF1 VIM VIPAS39 VPS26A VPS29 VPS35 VPS39 VPS4B VRK1 VRTN VSNL1 VTA1 WAPL WARS1 WASHC4 WASHC5 WASL WBP11 WBP2 WDFY1 WDHD1 WDR1 WDR26 WDR3 WDR33 WDR36 WDR43 WDR44 WDR48 WDR5 WDR75 WDR82 WDR87 WNK3 WNT6 XIRP2 XPC XPNPEP1 XPO1 XPO4 XPO5 XPO7 XPOT XRCC1 XRCC5 XRCC6 XRN2 YARS1 YARS2 YEATS4 YIF1A YIPF6 YJU2 YKT6 YTHDC1 YTHDF2 YWHAE YWHAG YWHAH YWHAQ YWHAZ ZBTB10 ZBTB2 ZC3H11A ZC3H14 ZC3H15 ZC3H18 ZC3H7A ZC3HAV1 ZDBF2 ZFAND5 ZFP36L1 ZFP36L2 ZFPL1 ZIC2 ZIC5 ZMAT2 ZMIZ1 ZMPSTE24 ZMYM1 ZMYM2 ZMYM3 ZMYM4 ZMYND8 ZNF121 ZNF146 ZNF181 ZNF195 ZNF207 ZNF22 ZNF24 ZNF280C ZNF282 ZNF292 ZNF326 ZNF423 ZNF451 ZNF460 ZNF462 ZNF473 ZNF48 ZNF483 ZNF512 ZNF532 ZNF581 ZNF589 ZNF598 ZNF622 ZNF629 ZNF638 ZNF649 ZNF66 ZNF668 ZNF691 ZNF718 ZNF770 ZNF787 ZNF823 ZNF90 ZNHIT1 ZRANB2 ZRANB3 ZSCAN10 ZSWIM8 ZWILCH ZYX
